Gene lists read by software from the paper's tables and supplementary files (Rummagene). Names were converted to human gene symbols, whatever the organism studied; row order is not kept.

Genes (1174): PIK3R3, IGF2, TMCO6, CARMIL1, APOE, NCKAP1, BMP2K, MEGF9, WIPI1, EMID1, PPP1R3C, GYPA, TMEM200B, ICAM5, GLCCI1, ORM1, FMO5, SLC44A2, ACE2, SLC6A9, MOSPD1, EGFL8, AQP1, EZR, TCN2, MTUS2, TSFM, MTSS1, PIK3R2, CAV1, PRKAR2B, TGM3, ST8SIA6, CXADR, HLTF, PLIN5, FAXDC2, LINGO1, NFE2, CLCN2, RPP21, MARK3, METAP2, ACSS1, TENT5C, LILRA2, GPAA1, S100A6, TCP11L2, ICAM4, FOXC1, NHLRC4, DNAI4, OGG1, SGMS1, SRI, TUBG2, CLCN4, CCDC178, PLPP4, NET1, LDB1, ELL2, ANK1, BNIP3, TLE1, OSBPL3, MAVS, MICAL2, TIMP3, GADD45A, CFP, C6orf89, PICALM, TACC2, PLEKHH3, OTUD7B, DACH1, FRMPD1, NDUFA5, DMWD, GJB6, NR1H2, UBAC1, ALOX12, ICA1, FCGR3A, TNFRSF19, VPS37B, BCAR1, LRP11, NDUFA7, SEMA7A, HBA1, PTGDS, AKAP19, CTSE, KLHDC8A, GABBR1, SCN5A, RTL8C, MAFB, ARG1, FBH1, CELSR2, LOX, BOLA3, C1orf226, AGTRAP, MAN2A2, PLXNB3, CA1, HBG2, ICAM2, TOM1L1, SSX2IP, RHPN2, NPL, EPS8L3, SPHK1, PHF6, BTNL8, ST3GAL1, LPL, LBH, MIGA2, BSG, PER1, TPRA1, APOD, DOCK9, KIAA0513, DNAH8, RNF123, CGREF1, MCEMP1, TPST2, LTA4H, DNAJB1, TKFC, FJX1, NFIL3, TIMM9, CBLL1, C1orf198, CELA2B, TTLL11, ELOF1, EPHX2, AKAP4, CAST, AGAP1, ENPP5, ACSL1, TMEM64, NUDT19, FLT3, USP15, BCL2L11, MAGI1, NR4A2, SAA1, PDCD4, PNCK, LANCL3, GUCY2D, PHOSPHO1, QPCT, TTF1, TMEM92, CITED2, SAMD12, PRDM11, TEAD1, GSTO1, TUBB6, PLBD1, AZGP1, LGALS12, GSTM3, ADRA2C, MOSPD3, SNAPC3, MRPS17, ZNF395, RAB6B, BCAT2, SLC2A12, CDK15, FRRS1, BAG2, LEPR, TNFSF14, ANKLE1, IL1R2, CNOT12, WSCD2, GMPR, ADAMTS19, OXSM, CTNNAL1, NMNAT3, SIRAL2, BPI, ERBB2, SLC41A1, AGPAT5, KLHL32, SLC6A8, HDHD3, LEPROT, CTSL, ADRA1D, C2CD4B, ALDH3B1, OAT, SEC22C, LILRA3, BNIP3L, PPEF1, CHPT1, STX2, CLEC4E, CDH1, PEX39, PLIN2, GALNT10, NR1D1, SLC25A37, MPST, KRT13, KCNMA1, ITGA9, GCHFR, LEFTY1, GFI1B, PABIR3, NPY1R, VWF, TXNIP, PRR29, NCF1, COL23A1, GPKOW, CYP27A1, AEBP1, RASL11A, AQP2, CDKN1C, GYPC, LDLRAD3, GBGT1, TNNI3, TMBIM1, NTM, GATA1, ABHD5, CHAC1, PNPLA2, UROD, GIGYF1, NMT2, SPESP1, INO80B, MRGPRX2, TSTD1, PIGQ, GLB1L2, SEMA4C, ESRRG, ANKRD39, GNG2, CHST2, CEACAM21, TNFRSF10C, TST, SEC14L2, RBM38, EGR1, ST6GALNAC2, SGF29, FECH, NDFIP2, GYPE, TMEM14C, GATA5, FCAR, MEX3D, PKD1L3, CRISPLD2, HOXB2, BIK, RBP7, INHBB, NUDT4B, PPARA, FRAT1, LEF1, DDIT4, CKB, AGPAT1, BSPRY, TFR2, ENG, INS-IGF2, ST8SIA1, LPIN3, SPNS1, OSBP2, SNX9, ID2, LRRC7, NQO2, PCSK7, RCL1, KEL, EGR3, IQSEC3, RIPOR1, RFESD, ROR2, ELK1, LMNA, RIMS3, BLVRA, TSPAN13, SLC16A9, KLF5, F2RL3, NFKBIA, RHAG, NRXN3, CMBL, H4C3, HYKK, FUT1, PKLR, KREMEN1, MRPL55, FNIP2, PGRMC2, TP73, SPATC1L, TUBG1, TOP1, PNMT, OLIG2, RGS16, PKIG, NRCAM, LRRC4, OLFM4, ACACB, MPP1, CDK5R1, DCLRE1A, CPOX, XIRP1, TGFB3, THRA, GCLM, TAF8, CTBP2, KMT5A, PCYT1B, APBA2, EPN2, TPST1, FZD7, TRAPPC6B, TNNT2, CHN1, FAM174B, ADAMTS1, KCNQ4, LMO2, SLC25A21, MAOA, CMPK2, DHX34, KLHL21, GYPB, MACIR, HMBS, C1orf105, PCSK9, H2AC19, PARVB, MAOB, PRELID2, GLT1D1, MTURN, SYCP1, HCN3, PAK4, TMEM132C, RPS28, MYC, BLVRB, SLC38A5, AIFM2, ABCB10, PLCG1, RMDN3, IL40, VSTM2L, DEFA4, HSPBP1, UCP2, NUDT7, WDR31, ALKBH2, CENPM, FAM124B, DUSP1, STARD3, TRIB2, DAG1, ADAMTSL5, S100A10, TTLL12, RPF2, TLCD4, OTOA, ALAD, C5AR2, SH3GLB2, CHI3L1, CSGALNACT1, BEST1, PCOLCE, LXN, GALNT5, GAD1, SNX24, FBN1, SLC30A10, RAB3IL1, MYO6, FHL3, EPOR, BTRC, IGSF3, RHOBTB3, GPC6, SLC48A1, ARL2, TSPAN6, JUNB, RGS20, DNAJC6, CNTNAP1, TET1, NEBL, RTL8A, EPB41, RABGAP1L, AKR1C3, LRRC20, TRIM67, KCNH6, MUC1, MACO1, CRISP3, SHARPIN, CKS2, PRSS8, ADORA3, GDF15, CA11, C1orf116, NDUFAF3, ENPP1, ENPP4, FADS3, METTL13, RNPEPL1, IGF2R, ECE1, EFNA1, SFRP1, ABAT, TSC22D4, EIF2AK1, GSTM1, RNF5, CHD7, CDKN2A, AZU1, TBC1D17, SRRD, CITED4, NDEL1, TANGO2, SPTB, PISD, ABCC5, GDF2, LSMEM2, RNF32, PDCD2L, EMILIN3, GDPD5, KLF3, SOFU1, REXO1, NPTX2, TJP2, DEFA1, HSBP1L1, PLAAT5, FZD5, CACHD1, GIPC2, TMC5, CXCL8, KANK2, FHDC1, A4GALT, KAZALD1, TSPAN17, PLD6, IQSEC1, DYRK3, SIDT2, PIK3IP1, GSTM4, AIM2, CYTH3, ALDH3B2, KLHDC8B, HAGH, CA2, HK1, ACHE, KLF13, ERMAP, EEF1A2, NPC1L1, TMOD1, PLEKHA4, ZNRD2, RAG2, POF1B, MIPOL1, REEP6, STAM, LGALS3, CCDC34, SAMD4A, VSTM1, ARMH4, MRPL2, H2BC21, TCAP, EPN3, BCL2L1, LGALS7B, B9D1, TXNDC16, QTRT1, SMARCD3, CALCOCO1, CAMP, HBZ, CCDC125, PNPLA4, SPC24, ABCG2, PPOX, YOD1, CNRIP1, TCF3, SELENBP1, H2BC12, DHRS3, CDKN2C, HEMGN, SLC4A1, APOBEC3C, HSPA1A, TSPAN5, TSPO2, DHRS13, SHISA7, RPS6KL1, P2RX5, CA4, MRAP2, TSC22D3, HSPA1B, IMMP2L, CD177, ELANE, RYR3, BMX, RNF43, LTBP1, ISYNA1, FOXJ2, CCNJL, PBK, GLRX5, FGFR3, ROBO2, TSC22D1, DUOXA2, WNK2, TRIM17, FOXD1, CREB3L3, KRT19, KLF2, NUP62CL, HIF3A, UBXN10, ZMYND8, PFKFB4, SLC11A1, ARVCF, TUBB2A, GCM2, LHFPL6, LRRN1, ACKR1, OBSCN, CLDN3, MAP2K3, HBS1L, CNKSR3, DPM2, GSTM2, FCGR3B, PAIP2B, CDH6, CHIT1, ZNF507, TMEM131L, EPB42, FAM162B, TCEANC, PLA2G6, WLS, CSPG5, PDLIM1, ACSL6, SLC68A1, SUGCT, GSTT1, TARM1, NXN, ALAS2, CDA, TRIM29, USP44, PLCB4, FNTB, TMEM116, S100A12, SLC12A7, SLC2A1, ADAMTS2, MICAL3, KAT2B, RNASE1, TAF4B, GTPBP6, STEAP3, SEMA6C, NFIX, ASH2L, DEDD2, DEFA3, CLDN11, PRRT1, TUBB1, KIFAP3, LMTK1, KIF26A, EGLN3, DUOX2, MKS1, ATP11B, ARHGAP6, CCDC28B, EHD1, DOHH, DEGS2, UBASH3A, KIF5A, MAP9, PFKFB2, PADI4, CRB1, MAMLD1, SFRP2, FOXO3, TEX2, RPS6KA2, ABCB6, CNNM2, TSR2, DEFA1B, FCN1, TUBD1, LDHD, FGR, ZNF524, DLC1, HBE1, NATD1, IRS1, ARHGAP23, MANSC1, RHD, IER2, STK11, EPCAM, KLF15, SLC43A1, MICALL2, MMP8, PABPC4, SYDE2, ADISSP, LOC728743, SLC25A17, PITPNC1, C12orf60, CRYAB, TJP1, FN3K, UGCG, PRR19, TMCC3, PDE3A, ZFPM1, MYL4, SAMD5, GPR173, RADX, EMP2, GCLC, SOX6, ARL4A, ODAD4, E2F4, NRTN, ANKH, ATG4A, LTF, ABTB1, S100A9, EPB41L4B, NUDT4, CCDC68, TMEM141, RILP, MYO1D, CNN3, CITED1, ZFP36L2, TRAP1, N4BP3, SMIM43, GDPD1, CD69, PRKAR1B, FCHO2, IFT80, ITGA8, ELOVL6, TFDP2, SOD3, TMEM231, FPR1, ADARB2, AQP10, TUBB2B, CRYM, MCRIP2, MXRA8, HBG1, CLEC4D, PEAK3, XK, PPP2R5A, RAB40B, AASS, TTC12, AREG, NARF, PAQR9, ABCA7, PGBD1, MIPEP, GSTM5, KHK, GP1BB, GRTP1, MGST3, AVPI1, TMEM52, ELMO3, SLC10A3, FBXO7, RNH1, NECAB1, ARMC8, RELN, PROS1, SCX, AK1, TMEM14B, SLC39A8, FXN, PON2, HBQ1, GAS2L1, ZDHHC14, TMT1A, LYL1, CPS1, MRPL14, ART4, IFRD2, TMCC2, CTXN1, CYB5A, TSPAN7, KCNJ12, MON1A, ASAP1, RHCE, TGFB1, ALPL, LRIG3, MGAM, FOXO4, VWCE, MBOAT2, TPRG1L, RGS2, PTPN21, SLC40A1, PPT2, MTERF2, RAP1GAP, AMMECR1, KLF9, CAV2, TANC1, SLC22A23, WDR59, SLC25A38, DAAM2, APOBEC3A, SNTA1, PRDX2, CDC42BPA, SLC25A25, SPAG6, HEY2, CCL20, FBXO16, TFRC, SURF2, PRR5, MLLT3, HBA2, PCSK6, PPP1R13L, KLF11, CCNK, MED25, TRIM58, CEMIP2, DPEP2, PDZD8, FKBPL, ERAP2, HEBP1, GAB1, GRHL1, ABHD11, POLR2I, CTNNBL1, COL15A1, GPR153, JARID2, ADORA2B, PCMT1, MFHAS1, BCL2A1, TESK2, MAP2K6, MINDY4, CBS, HMGB2, TNFAIP6, PPP1R16A, VAMP2, ELOVL2, ORM2, BMI1, PCGF2, HTRA2, AMHR2, AQP8, LHFPL2, CFAP77, SLC25A4, POLR1E, H2AC18, MXI1, BBC3, CEACAM1, KBTBD7, LMCD1, CPM, IGFBP5, CRISP2, DMPK, KIF7, CCN1, SLFN14, HIGD1A, MRM1, ATG9A, ARV1, TAF6, CEACAM8, CD58, SPA17, PKHD1L1, SH3TC2, SLC43A3, ABCA13, PPME1, TBPL1, CTTN, SLC36A1, FOS, ST6GALNAC1, KLHL27, PPP1R1B, PRKAB1, SPTA1, RFK, FXYD6, CCNDBP1, YPEL4, DYNC2I1, RASD1, HBM, CDKN2B, NBAS, KLF1, SLC25A39, BCCIP, STXBP6, FOLR3, PLCL1, FAM89B, SEC14L4, AKR1C2, FZD3, LY9, SIAH2, VSIG4, STK17A, LRRC26, ZHX3, NUMBL, ALOX5, MOCS1, PTK2, SORBS1, ZNF175, SF3A2, KLF10, TMEM63B, GSR, NDUFB6, SOX21, KIF21A, SSRP1, NLK, PRDM5, ADHFE1, EXOSC4, SPTBN4, COL18A1, CD70, APLNR, S100P, INHA, CDC42EP4, FTH1, PGLYRP1, TPM1, CLIC2, LRWD1, GNB2, BOP1, NAV3, RRAS, SH3BGRL2, KSR1, RAVER1, IL7, DSTN, SLC7A7, H2AC25, SPAG4, MFSD2B, SYCP2L, WNK3, FAHD1, RMND5B, REXO2, CCDC136, DNAJC9, TMEM98, CSPP1, AGFG1, LHPP, ATP1B2, CADM3, NFIA, HES6, OSBPL6, CELF3, MID1, FAM184A, CMTM2, SLC16A1, KLF16, HSPB2, CD24, LGR4, NKX1-2, PIP5K1B, S100A8, HMGN5, IER5, MYH10, TSKU, C2CD4A, ZIC2, OR2W3, GSE1, PVR, ZNRF3, CD247, DPH6, TMEM187, SPRY1, MGAT3, PAX9, SLC29A1, PYCR3, SMAD3, DSTYK, TLCD1, RYBP, TMPRSS4, ABCC4, DCAF6, AKR1C1, IRS2, SACK1A, SLC66A2, FAM117A, CXCL1, CYP4F3, SATL1, RRS1, FKBP5, SERPINH1, TRAK2, TAC3, TSC22D2, HPDL, DMTN, MFGE8, CEACAM3, ZSCAN31, MOCOS, ITGAM, NT5M, TAL1, PLEK2, SACK1F, TRMT1, PLXNA2, IRF6, PROKR1, RNF17, PCGF5, ANKZF1, GPR84, RIPOR3, ADD2, DHRS11, AHSP, EPS15, WNT5B, KIAA1671, FLCN, MINPP1, CRB2, SULF1, FOXH1, FAM171A1, PPP1R15A, PLLP, BAG3, APOC1, AK7, MECOM, ST7, PIM2, CRYBA4, CD320, LNX2, SIX5, PECR, SMAP2, GAR1, TFDP1, MAP2K2, CCDC112, DNAJC19, AAAS, HEPH, UROS, ALOX15B, THG1L, NTN1, PTGES, PTCH1, SFXN2, TRIM10, GPT, G0S2, NEO1, SLC9A2, FAIM2, REPS2, RPL22L1, NADK, STRADB, PDK4, PHC2, EPB41L4A, C5AR1, FAM89A, KCNH2, RAD23A, ATG4D, TGM2, EREG, ANKRD9, HYPK, GSTO2, CBX7, TMEM233, PTPRR, MRPS9, RAB38, ARHGEF12, ADCK1, YPEL3
Column: NIHMS866513-supplement-supp_table2.xlsx-Upregulated_F0vsF5-Gene_Symbol

Genes (1027): NPDC1, ZNF32, C9orf43, TRIB3, RAB6B, TGM5, STOX1, ANKRD28, UNC119B, FOLH1, NFE2L3, PLXND1, SLC25A15, TIE1, CBR1, SLC12A2, KIF21A, PIR, MFNG, MFAP3L, LDHD, ADRA2A, ARL2, PPP1R14B, CITED4, POLA1, GRB10, TTC27, PRKAR1B, PRSS23, MPP7, CEP70, F2R, ELOVL6, PSMB9, ZNF329, FGFBP3, F13A1, SCN2A, VKORC1, JCAD, CHRM2, PFKP, TAF6, ST3GAL4, ABCB6, PROM1, MFSD6, CBS, KLF5, IRF6, MAP3K20, ZIK1, HSD3B7, PRKCE, FAM124B, GPR12, MAP7, METRN, SERPINE2, RPS26, EPOP, LAT, ITGB5, DGCR6, ST6GALNAC1, ITGA2, CAVIN1, CALD1, EPB42, HIVEP2, C12orf57, SLAIN1, MGST1, RIMKLA, PKD2, PLIN2, RRN3, OCIAD2, PLP2, IFITM1, TNFRSF21, SLC16A2, AKR1C3, MACC1, KRT81, MLC1, ADGRG3, LAGE3, SYNJ2, LANCL1, PRR7, NFIC, ARL11, ITM2A, CPT1A, EIF4E3, CHRNA6, TUBB1, HSBP1L1, AKAP12, ZBED2, NKX3-1, DSG2, NECTIN1, MAPRE2, BMP6, DGKG, TMEM25, ZNF664, PGM1, CHD5, MACIR, NT5DC2, RIMBP3B, DDX3Y, CTTN, GADD45GIP1, KCNJ12, MMRN1, SCRN1, CXCR1, RNF24, VANGL1, MAN1A1, NCALD, TMEM229B, SLCO4A1, AKR1C2, DYNC1I1, TRIM29, GUCY1B1, ZNF841, OCLN, COLQ, VWDE, PIP5K1B, ZFP62, TNXB, ZNF618, PBX1, PLOD2, CHST2, PGGHG, ZNF667, LHFPL2, AVP, NT5M, FLT3, ITGB3, ACO1, GUCY1A1, OR2T8, RBPMS2, IGFBP6, CAPG, PNPLA1, PDZRN4, TSPAN16, ABCA3, EPDR1, LGR6, PRODH, GALNT10, XYLT1, CR1, CBR3, ACSS1, MIXL1, MAP3K5, RAB9B, SUCNR1, VAT1, CAST, NT5C3A, A4GALT, GPC5, CYTL1, PITRM1, TMCO4, CD84, KCNK5, BEX1, CYP1B1, FN3K, GRIP1, PITPNM2, ETV4, PGM5, UBA7, TSPAN9, CSRP1, ANO6, ZC3H12C, THOC3, KANK1, PRG2, PROS1, ADARB1, GATM, FAM171A1, CYP4V2, TMIGD2, SACK1G, CD82, SH2D3A, LIAT1, VWF, PKHD1L1, KIAA1549, HBA1, CPS1, SALL2, CHST12, HOXA3, ZDHHC1, ESR2, ZFY, IRF1, COL6A6, PRR15, NBL1, ACD, SPTB, PDIA5, PLSCR4, FGFR1, PCGF5, AP1S2, IFI44, CDKL1, PALM, BMPR1B, LNX2, SAMD12, AMMECR1, PGBD1, MRM1, RGS9BP, GPR19, EFNA1, TNFSF13, NPR3, MATCAP2, BTN3A2, APOL1, CYSLTR2, KRT83, CHST13, TFRC, TSTD1, EPX, TJP2, HLA-F, NCS1, ASPNAT, HPS4, ASMTL, ENKD1, F12, AIF1L, MFGE8, NTNG2, SOCS2, SPATA22, GALNT5, BCL2L1, HHAT, TCEAL9, MSRB3, HLA-C, SLC27A6, GCAT, TIMM13, ERAP2, RBM11, ELN, SLC9A9, RTL6, CYP7B1, BLVRB, ZNF185, TXNDC5, PCDHGA12, HOXA5, MED21, AKR1C1, LDLRAD4, RIMBP3C, MPIG6B, NPW, CDCP1, RLN2, ZNF528, PTGER3, TOM1L1, ZNF480, CPT1B, DENND11, MTSS1, TBC1D1, TMEM132E, ZNF320, GCNT2, IL12RB2, TUBA4B, ERGIC1, RXFP1, SELENBP1, TRIM9, THSD7A, AASS, ATP13A4, LIF, GIT1, CDK2AP1, TYRO3, SYDE2, HTR1F, HIPK2, TC2N, DDX54, L2HGDH, PRKACB, HTRA1, RITA1, SLC48A1, TPD52, IGSF9B, PCSK6, LY75, CHPF, AHSP, GLB1L2, AFP, ICAM2, UTY, CHMP4C, MATN2, FAXDC2, CYP11A1, BEND4, ETV6, MAMLD1, ITPR3, PRKG2, ECHDC3, EFHB, MIF4GD, LCN2, KLF1, CDH2, SLC12A6, PKIA, PDZD2, LHFPL6, SCARA3, HYI, FBLN5, GPX4, ATP2C1, NDRG1, CDH24, ITGB4, NYNRIN, IGLL1, STOX2, YES1, GYPC, SLC13A3, ELFN1, MLLT6, F8A1, ZBTB42, CFAP119, AKT3, DGCR6L, CD34, UBASH3B, MMP2, CYP4F2, TP73, TAFA2, HDGFL3, MYO1G, DACH1, CTDSPL, TEX2, HSP90AA1, PYCR3, MROH6, ME3, HTATIP2, PRKCQ, SPINK2, SLC45A3, ADM2, DAG1, CHPT1, AMOTL1, SYTL1, CDK6, C18orf54, RADX, IL17RB, IRAG1, PRKAR2B, ANKH, TMEM109, SLC10A3, PROK2, TP53RK, GJA3, REC8, ERN1, SMO, CCDC28B, IGSF3, GBP1, KRT18, NFIB, THRB, RIMBP3, CSF1, NHP2, CYP4F22, ABLIM1, MYCT1, MACROH2A2, P4HB, RYBP, ITPR2, FKBP11, CD151, TKFC, RNF144A, IKZF3, STYK1, TENT5C, CLCN4, SLC39A8, PDLIM1, PDGFD, TMEM40, TLE1, CD96, FLNB, ST8SIA6, SLC25A38, THBS1, RAB11FIP3, CTSW, FHL1, CXXC5, CARMIL2, CALHM6, MAP9, TMX4, KIF3C, SLC1A4, RASGEF1A, TNFSF12-TNFSF13, CARD9, ITGB7, RCL1, IGFBP7, SGMS2, CR2, CDK14, GPATCH4, SMPDL3B, TMEM164, PLAAT4, ADCK2, ITGA6, TGFBRAP1, ENDOD1, IQSEC3, ABCB1, GCLM, NUP210, ULK4, GATA1, S1PR1, ANPEP, TSLIG3A, KCNJ8, ABTB3, GSTM3, IL1B, STUM, ANKRD27, SLC2A10, IFI27L2, GPC1, STAT4, MYLK4, SUSD1, DNAJC6, CYP2J2, F3, CLU, GJA4, ENPP3, BCL2, RHOBTB1, KIF5C, EMID1, SLC43A1, MAMDC2, LMO7, ADAM22, HBB, RARG, HAPLN3, UACA, LCP2, OBSCN, AEBP1, KEL, CYB561, EREG, P2RX5, SLC26A2, CLEC1B, S100A6, AMT, SNCA, MYEOV, SDR42E1, TXNRD3, APOL3, GOLPH3L, TTLL7, FPGS, SARM1, TMC3, SLC22A17, ESYT1, CAPRIN2, GPX7, DUSP23, ARMC10, ZNF135, ZNF880, RAB27B, UBXN10, OR2W3, ORAI2, SEMA4D, BDH1, MAST4, DNAJC12, UBE2L6, ACKR3, ELOVL7, ITPKB, KRT86, LBH, MED12L, SGPP1, ZNF385D, CCND1, L3MBTL4, RHAG, RIMBP2, ALKAL2, CHRNB4, HGF, ACSBG1, CKAP2L, HEYL, RGS3, KDM5D, FOSL1, TMEM63B, ZDHHC23, LTBP1, MANEAL, NET1, TM7SF3, DKK1, MARCKSL1, PKD1, STK33, KATNB1, MS4A2, TCN1, IL12A, RETREG1, MARVELD1, PRF1, SV2A, DOCK3, FAM81A, MEIS1, OXCT1, BMERB1, ALB, CLEC6A, ASRGL1, SOX4, BAHCC1, CDYL2, GOLGA8A, IL15RA, PRDM16, TLR3, HSPA4L, IL9R, ST6GAL2, RHBDD2, DNAJA4, ADD2, DLG3, CST7, ITGA2B, PLXNC1, MYC, TEAD4, EIF4G3, KLRG2, ROBO4, PSMB8, NMNAT3, ADGRG5, MAOA, TUBB2B, SLC40A1, MYORG, VPS37B, TNFRSF25, EMP1, PDE5A, UMODL1, ITPKA, KCNH2, ARHGEF12, ZBTB38, C1orf216, UPK3BL1, TCTA, TLCD4, CTAGE9, WASF3, NAP1L3, ASB13, PF4, NDFIP2, PARD6A, BCR, POLD2, DLC1, CLGN, ENG, GBP5, SH3PXD2A, KITLG, GTF3A, N4BP3, TUBA3E, XK, WRNIP1, CCR8, JADE3, ESAM, CIDEB, COL16A1, CLDN10, DTD1, CASZ1, GPT, TFDP2, SLC9A7, SLC35C1, DHRS11, ZNF608, KCNA3, USP20, GPR27, ZNF836, COL18A1, CRHBP, DDO, NRARP, FRY, EBPL, BMI1, ANO5, H2AX, UGT3A2, PLEKHB1, GDF11, ABCC4, RGMA, RGS18, CD38, F8A3, MXRA7, ARMCX2, MBOAT1, DBN1, BTN3A3, BEX2, NEXN, YBX2, SVIP, FAM117A, PPDPF, NUDT10, TPBG, ARHGEF10, NEURL1B, RNF130, CNNM3, IL2RG, TPM1, JARID2, PBK, NRG4, ESYT3, CXCR4, GNA12, IRAK1BP1, AKAP19, TMEM220, FCER1A, LUM, ANK1, MEGF6, RASGRP1, TBXAS1, TUBA4A, PDE1C, CNST, TUBA8, SRPRB, SLC10A5, FZD6, CCDC85B, RFLNB, ICAM4, CAVIN2, LSM7, DYRK3, REPS2, PKLR, FYTTD1, CAT, CCL28, TGFA, NRXN2, ATP1B2, SLC16A14, H1-0, SHANK2, MYH10, IL2RA, STIM1, PLEK, OSM, MGLL, S1PR4, HSF5, GPSM2, CRAT, PATJ, NFE2, GPAA1, PCYT1B, P2RY10, RFTN1, PHLDB2, FZD1, GSTM1, SH2D1A, DMTN, NMB, OR2A4, CCDC15, MEX3B, TPST1, PHGDH, LRRC8B, EML5, SOS1, SOX12, FAM174B, FAM50B, ZFPM1, BANK1, BACE2, TSPAN13, RUFY1, LRP12, SLC38A5, ATP13A2, CACNA1D, ADCY9, INAVA, TANC2, SMIM24, SCUBE1, CFAP68, USP44, ADAMTS1, GMPR, SPTLC2, SLC4A4, PLXNA4, DPPA4, NDFIP1, DEGS2, CERCAM, CKMT1A, ECE1, HBA2, MYO5C, MYB, ABCA2, FAM234A, ATP7B, FBXO4, GPR161, GCH1, EXOSC4, CCNA1, CLC, LANCL3, HSPH1, DNTT, NUCB2, ATL1, ZNF827, LZTS2, P3H3, REXO2, SPTLC3, RNF43, KLHL13, SSX2IP, FAM171A2, CKAP4, FUT7, FGFRL1, CCDC9B, PITPNC1, DRAP1, ACTN1, NAP1L2, IL17RC, TMSB4Y, LRRC61, IL7, C1orf21, ARMC5, KLF12, RNF212, MTURN, ANGPT1, RUNX2, FXN, CDKN2C, CPA3, PRR29, FHL2, CCDC3, SPTA1, PCOLCE2, ACOT7, TFR2, ATP10D, GNA15, MPRIP, RASGRP3, DDAH1, SLC46A1, IL4, WWC1, SEC14L2, APBB1, PRKCH, GTSF1, PJA1, STAC, BCAN, TMEM121, GP1BA, AKR1C4, HEMGN, NKX2-3, ATP2A3, NAALADL1, PTPN7, SLC39A3, GFI1, GSAP, LRRC20, KDELR3, FAM124A, SDK2, SEL1L3, DCLK2, CD109, RNF187, PTMS, TUB, ELK1, ZNF575, TMED3, F8A2, ESR1, ZNF610, ABHD17C, SLC24A3, UNC13D, CD226, KLHDC8B, ADCY6, PCDH9, CMBL, TGFB1, CSF2RB, ZNF619, CNNM1, SHMT2, TRIM37, SLC37A1, VEGFC, SACK1F, ADGRG1, MESP1, SLC16A9, HOMER2, LFNG, SRD5A3, VWA1, GPAT2, SLC66A2, NEGR1, GBP4, BTN3A1, EHD2, CTAG2, SCN8A, FERMT1, OMA1, GP1BB, CHRDL1, SSR2, SLC35B2, SMAD1, NFIA, EIF1AY, KIAA0513, TRIM58, CCDC149, CLIC2, JADE2, NCAM2, GYPE, NQO2, CEBPE, PDZD8, SPTBN2, CASP3, CFAP97, BCKDHA, EPGN, SV2B, SIAH2, HBD, ABO, CHAC1, DHRS7, TAL1, LY6E, TUBB2A, PHC2, IFIT5, ZEB1, SLITRK5, HES6, CDH1, ARHGAP6, DYNC2I2, CDHR1, LAIR1, POLR2J3, TMEM231, CGREF1, PPBP, TRIM16, NFIX, ACSL5, GSTM2, MAGEE1, CYP4F11, TTLL12, UBASH3A, GFI1B, MTHFD2L, SLC30A8, BEND7, PKIG, ASB1, ETS1, SCHIP1, SELL, NCR3, PTGER2, NAPEPLD, CMTM5, PURA, HTR1B, KCNH1, ADGRG6, B4GALT2, WDR31, MDH1B, STK17A, PNMA8A, MACROD1, SLC27A2, TMEM45A, ADCY3, FAIM
Column: NIHMS866513-supplement-supp_table2.xlsx-Upregulated_F0vsA0-Gene_Symbol

Genes (1726): SLC22A23, SLAMF8, PLXNA3, CPNE5, ANO9, SULT1A4, SH3PXD2B, RDH11, ATN1, TAF4B, FHDC1, IRF9, APBA3, TSNAXIP1, ABHD15, FAM131A, HR, IDUA, MYO1C, ZBTB42, NSMCE3, OSM, ABCB9, ELMO3, CCDC191, NF2, CA2, HES5, ZNF83, HLA-F, REC8, ZDHHC8, GDF15, RTL8A, MAPK8IP3, GPR68, ARFGAP3, ST6GAL1, TRIM4, FZD6, ALOX12, DAB2, TUBAL3, MINPP1, CNNM2, LIME1, CHAC1, CDK18, CD59, CGNL1, CDC42BPA, MYL5, UPK1A, STXBP1, PIP4K2A, SCRN2, FITM2, BAD, KIF5A, PRR15, ZNF846, HDAC11, CCDC102A, RIPOR1, ARRDC4, ABO, MAP1LC3B, PCDHGB6, MYO1E, SMOX, ST6GALNAC4, SH3PXD2A, BLVRB, SULT1A3, MAN2A2, TSSK3, FAM50B, SOX6, RHOC, SEC22B, JMJD4, PRAF2, LNX2, ZNFX1, RGS1, ACSM1, CDK20, INO80B, ERGIC3, LTBP4, GOLGA1, DUSP28, CCDC28A, FAM53A, GSAP, CRADD, HBD, CCS, SMPD1, RAB39B, LHFPL2, EPN2, ASPDH, KIT, S100A16, PCDHGB7, PPDPF, CYP2S1, MORN4, TRPV1, ANGPTL4, ZNF345, PCMTD1, APOL1, BCL11A, SLC37A2, SNURF, PPP1R16A, PTGS1, RYK, CTSO, ATP13A4, HPS4, RSRP1, RNF182, CLCN3, IFI27, RANBP10, H2AC15, RFFL, CFAP263, LRRC56, GTF2IRD2B, IQSEC1, PRKAG1, SLCO2B1, SPINT2, RADX, SPTBN2, ENKD1, MIB2, CCDC78, FSD1L, ISG20, PLEK2, CSF1, SPIN2A, HSF4, DVL1, SFRP5, AGPAT5, HMBS, COLQ, CHSY3, NMNAT3, BEX2, FHIT, CARNMT1, MGAT3, AKAP8L, CASKIN1, DUSP8, TMCO4, ZNF563, TSC22D1, OSTM1, MAST1, LDLRAD2, C12orf57, GPR88, SLC6A4, ZNF251, PHLDA3, MACROD2, ZNF185, INTS6L, H4C1, SLC9A5, B3GNT9, BSDC1, EZH1, CD80, NEIL1, CTSF, CARF, ARL2, BTRC, LDHD, ACOX1, CPT1B, IFIT1B, PCNT, IRS1, WWC3, GAS2L2, ADD2, RIMKLB, PCSK1N, KCTD12, SLC27A1, VPS9D1, TSLP, TRAK2, WDR59, SLC66A2, SIAE, TMEM9B, FCGR2C, NCEH1, ZNF32, CTNS, KIFAP3, MYLK, RIMS3, ZNF830, MYMK, SLC22A5, TMEM229B, BOK, CD9, MYL9, PTPRH, PHOSPHO1, SLC48A1, GALNT5, DRAP1, PYCR1, NYNRIN, CDHR1, LGI4, THBS1, PKD2, SCARF2, IL15, ZBTB4, GCNT2, ROGDI, LY9, AKR1C1, SHB, GUCY1B1, APPL2, FN3K, MINDY4, SLC4A1, CFAP70, TUBA8, DNHD1, TRIM29, CAPN12, AKR1C4, PARP3, AGBL2, KLHL5, H2AC8, LPP, PCSK4, TNFRSF21, LRRC4B, CRYL1, LGALS7B, TAFA2, MBD5, NRBP2, RAB6B, AMIGO2, RBM43, HSBP1L1, HES6, HEYL, SOHLH2, PTGES, ARL9, ATP7A, ACSBG1, SERPINH1, TUFT1, CPEB1, LEPR, PEAR1, CCDC152, MANEAL, SLC12A4, IFIT5, CBARP, GATA1, PDK4, DENND10, CNTNAP1, KCTD17, TMEM42, ZNF581, HSDL2, UNC5CL, BTG2, ABCB4, LIPT1, RNF213, ZNF674, AK1, UTP14C, CA1, AVPR1A, SSX2IP, SLC1A3, GPR153, RPH3AL, CARS1, TMEM67, VEGFC, PITX1, TOM1L2, GALNT10, KDM5D, PIGZ, VWDE, SQSTM1, ILKAP, PALM, NEURL2, ENO2, MSR1, LYSMD2, RYR2, SPPL2B, NPB, ZNF69, NINL, RAB40B, GDI1, MFSD6, C1orf198, ZGLP1, KCTD11, TACC1, ZNF449, VIL1, CCDC9B, ZNF662, CD70, AUTS2, STPG3, PRPS2, SREBF1, HACD1, ENPP5, ANOS1, LY6G6F, PTK2, ATG9A, PCDHGA4, SMAD9, ZNF358, SLC25A39, CACNB1, NOXA1, WDR19, ZNF575, PCDHGA6, ARL4C, H4C6, KIAA1671, HPN, ICA1, IFI27L2, VEGFA, SAT1, JUND, IFT80, ABI2, CYP2D7, NHLRC4, ZFY, ZNF880, LMNA, ABHD5, NHLRC1, GUCA1B, ENTPD3, PTGDR, ADSS1, KCNN4, TAX1BP3, ALKBH7, CSTB, DGKE, KCNK1, SERPINE1, MZF1, RGS6, CCND2, YIPF2, ACSS1, DDN, TSGA10IP, CBLB, CHMP4C, KLF9, ENPEP, SCN4A, ATP2C1, SLC35D2, EDA2R, SIRT4, MLPH, RRAGB, TFRC, BBS2, LHPP, PGBD1, PLEKHO1, FLOT1, PCDHGA5, SERINC4, SRGAP3, PTGIR, CELSR2, DECR2, ADCK5, VPS33B, STRADB, RAMP3, CFAP45, TOP6BL, DDX3Y, SFTPA1, EPOR, A2ML1, GPNMB, GNG7, NDRG4, H3C12, ZC3H12B, OSBPL2, RAD23A, TMEM8B, FAM3A, LXN, MYCBPAP, HABP4, FPR3, PTP4A2, GPR52, ZNF433, DLGAP4, HAGHL, IFI44, NAALADL1, FCGR2B, ZNF3, ALAD, HS3ST2, TIGD1, FZD1, PER1, LCLAT1, ZNF461, H1-3, TUBG2, MPST, MCUR1, RENBP, ZNF606, NKX3-1, KIFC2, APOL4, COG7, PF4, GRINA, ZNF529, ANXA4, TXNDC16, SMTNL1, TUBG1, SYNGR1, ENO3, CD36, PLA2G12A, RBCK1, FAM8A1, TRIB3, SERPINE2, RIBC2, RAB3IL1, TP53INP1, VSIG2, CYTL1, NIPSNAP3B, ODAD1, IL21R, C17orf78, PARP10, FGFRL1, TMEM119, PCMTD2, WSCD2, ATP8B1, CCDC159, MIIP, NR5A1, HTATIP2, SAXO5, CYP21A2, UBE2L6, HLA-DQB1, SLC7A11, B3GALNT1, ANKRA2, SIRT2, FAM156B, ENKUR, SLC26A1, COL8A2, VN1R1, TSPAN4, RPS27, STK32B, TRIM37, LMOD1, HIVEP2, FANCF, APOL3, SCNN1D, PKDREJ, SLC6A20, TSSK6, CFAP77, TMEM187, TAPBP, LGALS3BP, USP9Y, KLKB1, KRT18, UROS, RAB11FIP1, LPCAT3, LONRF2, SELENOP, GBP4, TXNRD3, JADE2, PIBF1, AKR1C2, PRRT2, H1-4, EPHB4, CHID1, ZNF528, PRRT3, NHERF2, TRIP10, H2BC12, MINDY3, MRNIP, ZDHHC1, PRX, PISD, CCN2, COL6A3, NAPEPLD, SLC25A29, H3C10, CLN8, MPEG1, PPOX, MARVELD2, SNED1, CTTN, PIP5K1B, TMSB4Y, YPEL3, ACSF2, IL17RE, JAKMIP1, GPR155, RYR3, VMAC, NEK11, SARM1, MMP23B, L1CAM, CREBL2, CTF1, PCDHGB2, GEMIN8, ALDH5A1, PDGFRA, FOXO3B, RABGAP1L, ANXA9, MBOAT1, TMEM86A, MTURN, AGRN, HLA-DMA, TMEM138, PON2, OCIAD2, GIPC2, MAFF, SRD5A1, UTY, PDGFA, HELZ2, RGS11, JAG1, GNAO1, CMTM5, ENGASE, ACYP2, ATF4, QSOX2, PLLP, MAPRE3, SLC25A30, ADAMDEC1, RETREG3, GASK1B, PEX12, OR13A1, RCN1, GXYLT1, GNPTAB, TG, ZNF436, CBLL1, DYRK1B, H3C11, SCARF1, UBXN6, SLC25A15, GBP2, KLC4, RNPC3, CREB3L1, TMEM25, POU3F1, NFE2L3, PORCN, CELF4, BPHL, ZNF837, PLEKHM2, PKD1L3, GLI4, ZNF836, FBXW4, FMNL3, DCAF8, ARHGDIG, GALC, MMP7, TNFSF9, WDR45, TUBB2A, PCDHGA2, FAM47E, PHYHD1, FAM174A, TMEM14C, FBXO6, KCNH2, CBLN3, BTAF1, ITGB3, H3C14, ZNF446, SYPL2, LMO2, JAK2, TSPAN13, ITLN2, DNAJB4, TST, ZP3, ALKAL2, SLC2A4, PCDHGA8, RCL1, HPS1, NFKB2, NRSN1, AASS, FMOD, BBC3, PDCL, TNFSF4, ZSCAN2, BCL2L11, ALDH3B1, TTC32, ARG2, ZER1, RHBDD2, PELI3, ANO5, C2CD2, DHRS12, TPM1, ZNF580, EIF1B, EIF1AY, CBY1, KLHDC8A, CHIC1, LTBP2, MTHFR, ENG, ZFPM1, CCDC146, OVGP1, NET1, CBR1, ANK3, RUSF1, ELOVL6, TRIM5, SLC22A17, SGPP1, AAMDC, CR2, BMPR2, ANKRD9, NID2, STAB1, RAB9B, PCK1, PEX11G, ZMAT5, EPDR1, PGGHG, HOXA10, CD27, PAX9, FOXH1, SIGLEC1, PRICKLE2, SFI1, FCGR2A, GPR137, VEGFB, LDLRAD4, PROCR, TRIM7, ZNF697, SLC25A37, CLCN4, TBC1D32, PCYT2, TMEM40, EPSTI1, WDR13, GAD1, SLC44A4, ADAT2, H4C8, SPACA9, GAB3, LAMB3, FBF1, CLU, HES2, BSN, IQCN, TMOD3, TXNIP, TXK, YPEL4, CYP4F12, ZNF571, CYTH3, OLFML2B, SHARPIN, PMP22, TSPAN33, LRP1, MFHAS1, HGD, TENT5B, RNF217, CTSL, KCNA3, MICU3, PRSS23, TRPS1, ASS1, RAB11FIP3, NPHP3, SLC16A4, GPR161, PRKD1, NRGN, EGFL8, WIPF3, SAMD9L, CHRNE, CMKLR1, NECAB1, MMD, TMEFF1, MACROD1, MXI1, AMT, TUBB2B, ZDHHC2, ZSCAN26, NR4A2, BCAR1, SNAP47, C17orf100, ACTA2, PYROXD2, AFAP1L1, EIF4EBP3, PSD, RNF215, CCL28, ITLN1, RELB, GOLGA8B, KANK2, PHYH, FANK1, STEAP3, GP5, H2AC6, ANK1, GP1BA, PDE5A, BEND2, PIGQ, SEL1L3, MVP, TOM1L1, RNH1, NFKBIL1, ESAM, RFXAP, LRRC32, KCNJ12, NHSL3, TGFBI, GREB1, USP18, PPM1A, NRP1, IMPG2, ELOVL7, A1BG, ABHD4, NR1D2, IMPA2, MED25, MTUS2, ISCA1, SCG3, STK11, KLHL27, ZNF419, APLF, SNX32, ZNF382, THRB, SLC2A1, KLHL35, SHISA7, PRKG1, FHOD3, GGTLC2, SNX15, PATE4, IL17RC, PRKN, XAF1, TSKU, SOD2, CTU1, PRRT1, KCNJ8, VXN, CES3, EPAS1, GMPR, RNF208, MST1, WFDC1, CD82, MASP2, EMID1, DAND5, NT5C1B, TMEM134, BBS9, LGR6, MESP1, METRN, DDHD1, CHRNA2, MYO1D, H4C14, PLXNB3, P4HTM, WHRN, HDAC5, CALCOCO1, ASPHD2, SH2D3A, MTERF2, TLCD4, SPTBN4, PAPPA, AKR1C3, CIART, S100A6, GUCD1, TNXB, RFNG, GRIK4, CD163, TLCD3B, SLC35D3, TTC13, TSPAN9, GP1BB, GAREM2, AMY2B, C16orf86, TTLL11, ZMYND12, TXNDC5, TSPYL4, TSC22D3, ANO8, HLA-DPB1, NUDT4, LRRC24, TSPAN18, DMPK, CCNDBP1, GGT1, ABLIM3, PKIG, BCL2L1, ITGB4, TNS2, GFOD2, DTX3, GSDMB, ACER2, ABCA5, COPZ2, DDX60L, ZNF524, MUC1, KIF21A, DMTN, SALL2, PSMF1, SLC6A9, GSTT1, IGSF9, PLEKHH3, TNFRSF14, EIF1, HMCN1, MXD4, RGS9BP, CABP7, RB1CC1, FADS3, H4C9, RNF19B, SYN1, DDIT4, ARVCF, H4C5, TMEM86B, TMPRSS9, UBA7, HSD11B1L, DOCK6, ZNF471, NECAB3, LDLRAP1, USP48, SCARB2, RFTN1, PNPLA7, JAKMIP3, PLSCR3, BBOF1, CALCOCO2, CD151, CUX1, CTSK, MAB21L1, ADGRG1, MMP19, TMEM150A, TMEM233, WDR97, SPSB1, H2BC18, SNPH, ACHE, CASP3, LYRM9, FAM184B, H4C15, ZNF404, FTH1, SERINC5, UBE2F, NBR1, CAVIN1, SCGB3A1, PCDHGB4, ACVR1, TC2N, BCAS3, NEURL1B, PRPF40B, CLDN15, SDR39U1, CYB561, KDM5C, APOL6, HEMK2, NOL3, PHETA2, PLOD3, ULK2, SLITRK6, ACBD4, MBOAT2, CD244, LGALS3, ME3, ATM, ZNF497, TGFB1I1, ANKZF1, C11orf68, NUDT4B, DGCR6, NECAP2, CELA2B, KLHL24, PPBP, BAAT, TPD52, PDE6A, LSR, PDIK1L, TBC1D17, G0S2, AVPI1, NR1H2, NFIX, ITGB1, PARD6A, SLC6A8, RARRES1, SDC3, ZNF273, DPEP3, GCAT, KLF11, CEP126, GP6, MYCT1, TMCC2, CRTC3, NDFIP1, SLC46A1, HDHD3, TMT1A, OAT, ASB7, BTNL9, RAP1GAP, TMEM50B, CLIC2, OPLAH, TPRG1L, SLC25A27, PCDHGB3, TLR3, DEXI, SLC46A3, ZNF385D, ENPP3, FAAH, GPR146, LTBP3, KCTD7, ICAM5, HEXIM1, AMELX, MORC3, ADORA2A, ZFTRAF1, SLC30A2, FKBP6, LIPC, C3orf18, MPP1, FKBPL, PDE2A, NEDD4L, GTF2IRD1, ADCY6, RFPL2, CDH1, AP2B1, SLC12A6, EPHB6, NRIP3, GYPC, PTCRA, AQP1, PNMA6A, SHISA4, CSAD, PODNL1, LBH, PLTP, PPM1M, ZBTB3, ZNF23, ZNF619, ZSCAN18, CFAP68, CBX4, PLAC1, TSPO2, LCA5, CD274, NUMBL, H1-0, FFAR3, H3C15, ABCC5, TDRP, ALAS2, SLC25A21, AIG1, ECH1, PBX1, HEXD, CABLES1, HTRA1, SLC14A1, ASNS, APBB3, CAPN5, RPS6KL1, SYF2, ENDOD1, SLC67A1, SLC5A2, STRIP2, CA3, LOC728743, EML6, H3C3, CLDN5, NEXN, GOLGA8A, KLHL7, SEC14L3, P2RX5, CDK14, VGLL4, P2RX6, ISCU, USP31, SPATA20, ANO10, GNPDA2, GTF2IRD2, TMEM219, ITGB5, CCDC183, SH3YL1, SP140L, PGBD4, ST3GAL3, TESK2, HBQ1, PIM1, FRS3, GKAP1, TRIM10, RBM38, KREMEN1, ZNF587, AHSP, CCNE1, C19orf33, TTC38, MATCAP2, PDZK1IP1, XK, HBB, TECPR2, FGF17, SEC14L2, LPCAT4, RRAD, DOCK9, SPON2, CR1L, TSGA10, PHLDB3, CDIP1, CYB5A, BMERB1, EPGN, F13A1, RHPN1, CHST12, ETNK1, WDR31, BKGD, RSAD2, IFT81, GNAZ, N4BP2L1, EPCAM, SESN2, SLC2A11, RNLS, APOL2, PDGFB, ZFYVE21, JOSD1, BBS1, GPRASP2, PDIA2, KLHDC8B, HYI, PPM1K, FAHD2B, REXO2, HERC6, THBS3, FCHO2, LRFN4, ZNF25, TSPAN17, IL18, JARID2, ACSS2, CCL5, BDNF, ACAT1, PHETA1, JAZF1, SLC10A3, TESK1, SRC, SPP1, GTSF1, MBNL2, ATL1, TIGD5, EFNA1, SLC9D1, RPS6KC1, PLEKHB1, PCDHGA10, BTBD19, EVI5L, GOLM1, GOLGA6L9, CACNA1F, FAM171A2, ZNF630, SUOX, SEC14L4, SLC16A9, ZNF627, CNOT10, ACADVL, FAM50A, ARHGAP5, CELA2A, F2R, PI4K2A, STX1A, SLC2A10, SAV1, BSPRY, DHRS13, ENPP4, GARRE1, PLIN5, SOCS2, TMOD1, LTBP1, PRKCH, CLIP2, AKAP6, ZNF620, MAN2C1, OSBP2, PRSS50, KAT2B, PXMP4, ERAP2, SPAG16, CD99, TMEM231, BBS7, MOSPD1, MMP2, SH3GLB2, TNFRSF11A, SEMA7A, STX4, SLC9A9, LIPH, DYRK3, FAM24B, NR4A1, ZNF547, PCYT1B, CRTC1, GCLM, SEMA4B, RPS26, ADHFE1, PCP2, CAPS, FOXO3, ZNF555, PLPP7, KHNYN, CASTOR1, ZMYM2, RTN1, SHFL, RUFY1, PCBP4, PML, SLC39A8, PCDHGA7, KLC2, OPTN, VWF, PDE6B, CCL2, IDH1, ANKH, SEMA6B, ENTPD5, ESR2, LRRC2, S100A1, FBXW7, FBXO44, ACYP1, PLA2G4C, FHL2, RXRA, CABP5, MORN1, MMEL1, PHLDB1, EPB41L4A, EPHX1, B3GNT7, DYNLT3, SLC25A20, MICALL1, SEMA6C, HSD3B7, BMP6, RPS4Y1, CAPRIN2, ZNF655, KIAA1328, KCTD13, ABI3BP, PHYHIP, ZNF579, MAFB, KLF8, ALDH1L2, EIF2AK1, NAPRT, STX1B, DNAI7, CASZ1, TMOD2, PPP1R15A, PC, LIN7B, PARP15, ALPL, SLC25A42, BNIP3L, SLC30A1, CLCN2, ADM2, NARF, RPL3L, PFKM, ATP10D, DEGS2, SNX21, COX6B2, TRADD, ZNF862, EZR, ZNF205, ZCCHC24, MTMR12, DGKI, ITPR3, LPIN2, LY6G6D, EXD3, FBXL8, NT5M, FLT4, ZNF175, IER5, ROR1, PARP12, PIR, KLHDC1, SPIN2B, RGS20, RAP1A, DDX60, HSPA6, ABCB6, MRC1, CCDC69, HOOK1, NFIA, CHAD, A4GALT, NCS1, CD2AP, TPSAB1, STYK1, MRAP2, KLF1, CD40LG, TCEA2, ZSCAN16, ADAP2, VAT1, TGIF1, UBXN10, ZNF713, HAGH, GGT7, TAP1, IER3, ELK1, GRK4, ITGA2, SEC31B, MAP9, IAH1, GFUS, PF4V1, SPSB3, RUNDC3A, NBL1, EPN3, H1-5, NME3, PSIP1, BEND7, VWA5A, STRN3, FUCA1, SLC49A3, ZFP36, H3C4, C22orf23, NBPF3, CHST2, H2AC25, COL18A1, GAS6, RNF103, ABCA3, FKBP1B, AP3B2, CSNK1E, GCH1, MICALL2, TSPYL2, ZNF621, CD40, SLC41A1, RGL1, ALKBH6, DBNDD2, GPRASP3, CCR10, ACP5, RPS27L, RPL14, ABCC3, KLHDC2, SIRAL2, PPP1R13L, GPLD1, FXYD3, CRAT, YBX2, RTL8C, ARL4A, ZNF329, MKNK2, PRKAR2B, TAGLN, ACADS, PLSCR4, TMPRSS11F, PDK2, ATP7B, LMNTD2, TRAPPC6B, CELF6, GFI1B, RNF187, MKS1, GADD45A, ZBTB22, LGALS7, MAP3K10, IFIH1, DHX58, IL15RA, PPP2R5B, ZDHHC14, CLDN7, GUK1, BLVRA, MAMLD1, IQCH, RAMP1, BSG, RLN2, FLT3LG, OTOP2, FOXO1, APOBEC3H, ESPN, DGKQ, ANKRD24, CFAP58, CFAP69, AQP3, SFXN3, CBX7, SPTLC3, SLC2A4RG, PDK3, DNASE2, PCDHGB5, TNS1, H2AC11, MICAL3, TTYH2, GPT, TRPC1, TCEAL4, VAT1L, VPS50, IFT140, SLC31A1, AMFR, NDFIP2, RNF130, DTX3L, SNTB2, TAF1, IL11RA, CD226, RYBP, SSC5D, CARMIL2, CYP2E1, RARG, PARP14, IGSF8, TAB3, SSC4D, TPSG1, DNM3, ACSL5, RNF43, PTGS2, TRPC6, CLBA1, LIPA, PLXND1, MAP1LC3A, PTMS, LCAT, SPATA2L, SEMA3B, CDKN1A, CLEC1B, HSD11B2, KLHL3, HOMER2, MAP2K2, OSBPL7, NME4, KIF26A, IFIT3, FAM117A, DCAF11, HEBP1, BBS12, NUCB1, EMP1, SLC26A2, ARL2BP, GDPD5, BBX, ZBTB38, NATD1, LZTS2, CYP4V2, STK25, ZNF622, MRGPRE, FAM234A, TNFAIP1, TRAPPC6A, PTGDS, PCDHGC4, CD58, SDC4, DNAJA4, BCL2, INO80D, PPARA, PCDHGA12, PPT2, SH3TC2, DYNC2LI1, ZNF600, ERI1, CDK5RAP3, MAK, PLIN2, H1-2, PRKG2, APBB1, TSLIG3C, AQP2, PAQR9, FBXO36, RPS12, NEO1, MLXIPL, CAPS2, ZFP3, MYOM1, POU6F1, GJD3, HLA-DPA1, THAP2, UST, ZNF223, HEPACAM2, C1QTNF6, SERINC2, IRX3, H4C2, PRKAR1B, AGFG2, UBAC1, CCR4, SEMA5A, ALOX12B, SELP, PAIP2B, LRP11, CALB1, H2BC11, INF2, POLL, TSTD1, GSTO2, LAMA5, ATP5IF1, F2RL2, DDO, GJA4, GRTP1, UBAC2, NAT9, C17orf107, FCRLB, PLEKHG4, APOE, CALHM5, SEC14L5, DECR1, SCN1B, SIX5, PGAP3, RHBDL1, ATF3, STOML1, DEPP1, IRF6, RGS3, CSDC2, HPSE, PSAT1, ACCS, RTL8B
Column: NIHMS866513-supplement-supp_table2.xlsx-Upregulated_F5vsA5-Gene_Symbol

Paper: PMC5771482 (part 6 of 9)
